Source: Rummagene, which extracts columns of genes from supplementary tables. Genes are given as human symbols even where the study used another organism, and not in the table's order.

Genes (59): ABCA3, AMDHD2, ANKRD34C, ANPEP, AP5S1, ARL4D, ARMCX2, BORCS8, C2, C4A, CBLC, CDH23, CNN1, CSK, CTSA, DPYS, EIF3L, ELL, FPGS, FUT1, GFI1B, GRK2, GTPBP2, HSD17B14, KMT5A, KMT5B, KNSTRN, LURAP1L, MC2R, MIMS1, NAALADL1, NPR1, ODAD3, PDK2, PPIE, PRPF31, PSRC1, RAB11B, RAB6A, RPL29, RTEL1, SLAMF1, SLC26A6, SLC29A3, SNX1, SPAG9, SPP2, SPTBN4, TPD52L2, TPR, TRIM68, UBE2I, VEGFB, WIPI2, WTIP, ZMPSTE24, ZNF274, ZNF3, ZSCAN10
Column: 12864_2020_7332_MOESM4_ESM.xlsx-Cor_table_filter-gene1
Caption: the patterns of transcriptome organization and can reveal common biological functions among network genes [1**4**]  Additional file 4. The table containing the statistically significant correlations across the whole data set for every pair of DEGs

Genes (64): ABCA3, ADPGK, AGPAT3, ALCAM, ANKRD34C, ANPEP, ARL4D, ARMCX2, ATF1, B3GNT5, BBS4, BBS7, C3, CTSA, DDRGK1, DVL1, EIF6, ELL, FBXW5, FPGS, FUT1, GALNT18, GFI1B, GGA3, GIT2, GRAMD1B, GRK2, HEXIM2, KNSTRN, MARK4, MC2R, MIF4GD, MIIP, MMP19, MPZL3, NOL9, ODAD3, OLR1, PCBP3, PDK2, PPIP5K1, PRKN, PSRC1, RAB37, REG4, RGL3, RYR1, SHE, SLAMF1, SLC26A6, SLC38A12, SLC49A4, SNX1, SPP2, SRSF6, TMOD2, TPD52L2, TRAP1, TRIM68, UBE2I, ZCCHC3, ZNF3, ZSCAN10, ZSWIM1
Column: 12864_2020_7332_MOESM4_ESM.xlsx-Cor_table_filter-gene2

Genes (98): ABCA3, ADPGK, AGPAT3, ALCAM, AMDHD2, ANKRD34C, ANPEP, AP5S1, ARL4D, ARMCX2, ATF1, B3GNT5, BBS4, BBS7, BORCS8, C2, C3, C4A, CBLC, CDH23, CNN1, CSK, CTSA, DDRGK1, DPYS, DVL1, EIF3L, EIF6, ELL, FBXW5, FPGS, FUT1, GALNT18, GFI1B, GGA3, GIT2, GRAMD1B, GRK2, GTPBP2, HEXIM2, HSD17B14, KMT5A, KMT5B, KNSTRN, LURAP1L, MARK4, MC2R, MIF4GD, MIIP, MIMS1, MMP19, MPZL3, NAALADL1, NOL9, NPR1, ODAD3, OLR1, PCBP3, PDK2, PPIE, PPIP5K1, PRKN, PRPF31, PSRC1, RAB11B, RAB37, RAB6A, REG4, RGL3, RPL29, RTEL1, RYR1, SHE, SLAMF1, SLC26A6, SLC29A3, SLC38A12, SLC49A4, SNX1, SPAG9, SPP2, SPTBN4, SRSF6, TMOD2, TPD52L2, TPR, TRAP1, TRIM68, UBE2I, VEGFB, WIPI2, WTIP, ZCCHC3, ZMPSTE24, ZNF274, ZNF3, ZSCAN10, ZSWIM1
Column: 12864_2020_7332_MOESM5_ESM.xlsx-Node_nw_st-Unnamed_0
Caption: Padj < 0.01 (Additional file 4). The entire co-expression network is shown in Fig. **5**  Additional file 5. Co-expression network statistics including correlation of the DEGs, the degree and betweenness centrality of the nodes

Paper: PMC7792104
